Source: Rummagene, which extracts columns of genes from supplementary tables. Genes are given as human symbols even where the study used another organism, and not in the table's order.

Genes (13): P2RX1 P2RY1 P2RY2 P2RY6 P2RX5 GAPDH P2RX7 P2RY12 P2RY4 P2RX2 P2RX3 P2RX6 P2RX4
Column: elife-62885.nxml--Target
Caption: P2X1P2X2P2X3P2X4P2X5P2X6P2X7P2Y1P2Y2P2Y4P2Y6P2Y12GAPDH

Paper: PMC7840184
